Gene lists read by software from the paper's tables and supplementary files (Rummagene). Names were converted to human gene symbols, whatever the organism studied; row order is not kept.

Genes (13): ACAD9, ANGPTL3, DHODH, FADD, FLVCR2, GPSM2, PIGV, SETBP1, STIM1, TGM6, VCP, WDR35, WDR62
Column: v1.xml-Table_2-Gene

Paper: PMC3969849
